Gene lists read by software from the paper's tables and supplementary files (Rummagene). Names were converted to human gene symbols, whatever the organism studied; row order is not kept.

Genes (9): CITED2 HBZ MYB NCOA3 STAT1 STAT2 TCF3 TP53 TP73
Column: media-12.xlsx-Supplementary_Table_2-AD

Genes (182): AKAP8 APBB1 ARGFX ASXL3 ATF4 ATF5 ATF6 ATF6B ATMIN BMAL1 BMAL2 BRD2 BRD4 BRD7 BRD8 BRWD3 CAMTA2 CDCA4 CEBPD CHD1L CHD6 CHEK2 CREB3L2 CREB3L3 CREBBP CREBZF CRX CSRNP1 DDIT3 DLX3 E2F2 E2F3 E2F4 EBF3 EGR3 EGR4 ELF3 ELK1 EP300 EP400 ERBB2 ERBB3 ERG ETV2 ETV5 EXOSC10 EYA1 EYA2 EYA3 EYA4 FOS FOXI1 FOXJ1 FOXJ3 FOXN1 FOXN2 FOXN4 FOXO1 FOXO3 FOXO4 FOXO6 FOXR1 FOXR2 GCM1 GMEB2 GRHL1 GRHL2 GRHL3 HBP1 HLF HOXA2 HOXA6 HOXB13 HSF1 HSF5 HUWE1 INO80D IRF2 JADE1 JADE2 JAK2 JMJD4 JRKL KAT6B KDM5B KLF15 KLF7 KMT2A KMT2C KMT2D LAS1L LEUTX LMX1A MAST2 MGA MITF MLXIP MLXIPL MSL2 MTERF3 MYB MYBL1 MYBL2 MYC MYCL MYCN MYOD1 NANOG NANOGP8 NCOA2 NCOA3 NEK9 NEUROG3 NFATC2 NFE2L1 NFE2L2 NFE2L3 NFKB1 NFRKB NOBOX NPAS4 NR3C1 NR4A1 PADI2 PAGR1 PARP3 PHIP PHOX2A PLAG1 PLAGL1 POU2AF1 POU5F1B PPARGC1A PPARGC1B PPM1F PRKDC PRMT2 PRMT3 PRMT5 PROP1 RAD54L2 RELA RELB RFX7 SETD1A SETD1B SMARCA2 SMARCA4 SMARCC1 SMARCC2 SOX11 SOX2 SOX7 SOX8 SP6 SP9 SPI1 SREBF1 SREBF2 STAT6 TADA2A TAF1L TAF6L TBX4 TEF TET2 TFEC THRB TIGD1 TLE3 TP53 TP63 TPRX1 TRAFD1 TRERF1 UBN1 USP22 ZMYM3 ZNF200 ZNF469 ZNF644 ZNF687
Column: media-12.xlsx-Supplementary_Table_12-ENSG; media-12.xlsx-Supplementary_Table_12-HGNC

Paper: PMC11370418
